Paper: PMC9523680
Gene lists read by software from the paper's tables and supplementary files (Rummagene). Names were converted to human gene symbols, whatever the organism studied; row order is not kept.

Column: CTM2-12-e1067-s003.xlsx-Table_S6-Unnamed_2
Caption: 5 and a validation (n = 8) cohort. Patient characteristics are reported in Table **S1**  Supplementary information  Click here for additional data file
Genes (258): TGFBR2 IKBKB CSF1R TNF JUN CASP6 HMGB1 DLG1 SIRT1 STAT2 FAS CCL22 NFATC3 RPS6KB1 BIRC3 NOS3 HMGA1 ZAP70 IFNLR1 LEFTY1 SMAD3 ACTB GDF5 PAK2 E2F5 WNT1 RAF1 TRAF2 BACH1 RAP1B HIF1AN EZH2 CTNNB1 BAX CDKN2A RHEB CCL1 RB1 CSNK2A1 EIF4E AKT1 CFLAR CYCS RASGRP1 PTPN11 PIK3CA BCL2 PIK3CG CXCL9 GAB2 CCL20 AXIN2 CCND1 IFNAR2 SPRY4 TBL1XR1 SMAD6 NFKB1 FZD6 SOCS5 QKI CD99 CCR7 CREBBP INHBA XIAP PLCG1 FOSL1 TGFBR1 FZD4 AGO1 SMAD2 MDM2 STAT1 CEBPB SOCS7 MALT1 CXCL10 PMAIP1 EGLN1 BMI1 CCR9 SMAD4 SMAD1 CYBB EIF4EBP1 APAF1 CASP7 VCAM1 PARP1 CHD8 JAG1 HIF1A DKK2 MMP2 FASN IRS4 IL6R ATM WNT5A INHBB CCND3 EPHA4 MT-CO1 RCHY1 CDK1 MYD88 MKNK2 IL6 TLR4 DVL3 LDHA SMAD5 ITK PLCG2 FRAT2 MPL NFKB2 NRAS SFRP2 TRRAP BNIP3 SESN2 PRICKLE2 IGF1R RAC1 SOCS1 TAB2 RRM2 VAV2 RHOA IL1B EP300 JARID2 DNMT1 PRKCA SQSTM1 SOCS3 ZMAT3 SRC SOCS4 ETS1 SREBF1 EXOC7 CCR1 CTNNA1 VEGFA CHEK1 TCF7L2 CCNB2 PLAGL2 MDM4 IL13RA1 CASP3 RHOB MAPK14 PDGFB ITGB1 BMPR1B GNAI2 VANGL1 BCL10 EIF4B MAPKAPK2 TREM2 CD40LG CARD11 RAC2 TRAF3 BMP7 MAP2K7 VHL FZD8 LRP6 ATR PDK1 TNFRSF10A FOS CDH5 EGFR TCF7 CASP10 CSNK1A1 CASP9 LYN PRLR RASSF5 CBL THBS1 TP53 FZD9 NFAT5 FASLG FOXO3 VAV3 TP73 MTOR GRB2 TSC1 CXCL8 JAK2 BCL2L1 KRAS MYC LEF1 APC RPS6KA1 AXIN1 TLR3 CDKN1A MAPK13 CCL2 SFRP5 ACACA STAT3 IFNGR1 MEF2C ACTN4 CCND2 AKT2 FADD DAAM1 CASP8 MAP2K3 GSK3B PIK3R1 TNFRSF1A GADD45A NDRG1 CTLA4 PRKAR1A IRAK1 TNFRSF10B PIAS3 CD40 IKBKE CRK EPOR PTEN PIK3CB ID1 PIK3CD CDC25A CDK6 ICAM1 SP1 TGFB1 MAPK3 MAPK8 FOXO1 PTK2 TICAM2 STAM2 BBC3 MAP3K9 MAP2K1 CDK4 CDK2

Column: CTM2-12-e1067-s003.xlsx-Table_S7-Unnamed_2
Caption: 5 and a validation (n = 8) cohort. Patient characteristics are reported in Table **S1**  Supplementary information  Click here for additional data file
Genes (213): FPR1 EGLN3 SMAD6 VEGFD FASLG WNT5A FRAT2 AKT2 TGFBR2 RPS6 VANGL2 ATP2B1 NRAS CCND1 TP53 E2F1 CDK6 PDGFB EIF4B TRAF3 E2F2 TNFRSF10A CDC45 PLAGL2 TNFAIP3 GRK3 ACVR1B STAT6 MT-CO1 MYC CCNG1 CD28 EGLN2 VAV2 FOXA1 MKNK2 CDK2 AKT3 PRKAR1A SFRP4 MAP3K8 MAPK9 NCOA3 CAV1 PDK1 PRKCD IL6 CDKN1A BCL2L11 APC CCR7 TNF DDIT4 VANGL1 CCR9 PRICKLE1 CCNB1 PTEN MT-CO2 TLR2 THBS1 PIK3CG LYN KDR PIM1 HMGA1 IL6R CXCR4 PMAIP1 VAV1 MAP3K1 TNFRSF10B ARID3A JAK1 TLR4 IRS4 SMAD9 MAPK1 CFL2 WNT1 WASL DUSP1 CISH MDM2 EPHA4 TGFBR3 WNT3A SOD2 RAF1 CREB1 IL12B MAP3K7 CCL1 AHR ICAM1 IFNAR2 MTOR PPM1D SOCS2 SESN1 PLCG2 CRK TSC2 BCL2 EGFR RPS6KB2 MAPK14 ZFYVE16 CCL5 CBL KDM6B CASP8 EZH2 PAK2 MMP2 SMAD3 CXCL8 GAB2 NFAT5 MAP2K7 CCNB2 ULK1 HIF1A TNFSF10 TLR7 FZD9 RRM2 AGO1 PAK1 HIF1AN RPS6KB1 MAP3K14 TGFBR1 MTHFD1 PRKAA1 BMP2 CDC42 GSK3B TNFRSF1A PARP1 JUN IL7R TCF7L2 PTGS2 SP1 IGF2BP1 CASP7 CYCS SMAD7 MDM4 PIK3CA FZD6 MAP2K3 BID AKT1 STAT3 PIK3R1 PRDM1 FZD8 NFKB1 STAT2 CCND2 APP CHEK2 CCR2 DICER1 VEGFA CASP3 IGF1R BMPR2 BACH1 KRAS SOCS5 CXCL9 TGFB1 GYS1 CASP9 IGFBP3 CCL2 CD59 BCAT1 SOCS7 TLR1 PRKCB FAS TXNIP CREBBP MEF2D DVL3 JAK2 IFNAR1 CHUK SMAD5 EIF4E IGF1 SMAD4 IRF9 IL3 HRAS CCND3 WNT4 SMAD2 GRB2 CXCL16 PTK2 FYN FGF2 IRAK4 SOCS1 SOCS3 INSR XIAP ZMAT3
